Source: Rummagene, which extracts columns of genes from supplementary tables. Genes are given as human symbols even where the study used another organism, and not in the table's order.

Genes (234): A2M, AAK1, ABCB10, ABCC8, ABTB3, ACKR1, ACP3, ACTA1, ADAM17, AFAP1, ALMS1, ALX4, AMOTL2, ANKRD42, ARHGAP15, ARID1A, ATXN3, AUTS2, BACH1, BAG3, BCAR3, BEND6, BICDL1, BMP4, BNC1, C2CD5, CADM3, CALCR, CALML6, CCDC180, CCNY, CCSAP, CDC27, CDC42SE2, CDH9, CEP290, CFAP61, CFAP74, CHRNA1, CLINT1, COL18A1, COXFA4, CPSF2, CREM, CSMD1, CTBP1, CTNNA2, CTNND2, DDX47, DIRAS2, DLX3, DLX4, DNAJC13, DPYD, DYNC2H1, EBF1, EDN2, EEIG2, EFCC1, EGFR, EIF2AK2, EIF2S2, EPAS1, EPHA5, ESRP1, EXT1, FAAP20, FAM117A, FANCG, FAT3, FGF12, FNDC5, FOXI3, FRMPD3, FYB1, GABRD, GCFC2, GGT7, GHR, GORASP2, GPRC5A, GRID1, GRM8, GUCY2F, HAS2, HECW1, HEPACAM2, HLF, HMGCL, HPCA, IFNAR1, IFT54, IGFBPL1, IL38, IRF8, KANSL2, KAT7, KCNK16, KCNK17, KCNK5, KIF16B, KLRB1, KRTAP6-1, KRTCAP3, LARGE1, LCORL, LDAH, LPP, LRFN2, LRP1B, LRRC4, LRRC8A, LSM11, MACROD2, MAPRE2, MASP1, MAT1A, MC2R, MC5R, MGMT, MKRN3, MND1, MORN1, MRPS24, MTR, MUC4, MX2, MYO3B, N4BP2, NBEA, NEFH, NHSL3, NKAIN2, NMD3, NUP133, OLFM4, PANX1, PCNX2, PDZRN3, PHF14, PIK3R4, PLA2R1, PLCB4, PLCE1, PPP1R3D, PRDM11, PREP, PRIM2, PRKCZ, PTCHD1, PTH2R, PTPN3, RAB11FIP3, RAB3C, RAB4A, RALY, RB1, RBBP4, RCAN1, RCBTB2, RERE, RNASEH2B, RNF175, RNF19B, ROBO2, RTP4, S100PBP, SAXO6, SAYSD1, SEPHS1, SEPTIN7, SGCD, SHISA9, SIVA1, SKI, SLC24A4, SLC25A5, SLC35A1, SLC35B1, SLC45A1, SLC4A11, SLIT3, SND1, SOX2, SOX30, SP5, SPOP, ST6GALNAC3, ST8SIA1, STXBP5L, SYNC, SYT13, SYT14, TAF5L, TARS3, TCF4, TENM1, TENT5A, TFAP2B, TFEC, THG1L, THNSL2, TIGD3, TLR2, TMC1, TMEM52, TMEM54, TMTC3, TP53I11, TPRG1, TPTE2, TRIM2, TRIM9, TRIP11, TSLIG1, TSPAN18, TSPEAR, UGGT2, ULK4, USH2A, VEPH1, VPS13C, VSIG1, VWA8, WASL, YARS1, YWHAZ, ZBTB7C, ZBTB8A, ZHX2, ZMAT5, ZNF536, ZNF644, ZNF804A
Column: 12917_2025_5069_MOESM2_ESM.xlsx-Candidate_genes-Reported_cadidate_genes

Paper: PMC12532847
